Paper: PMC12082128
Source: Rummagene, which extracts columns of genes from supplementary tables. Genes are given as human symbols even where the study used another organism, and not in the table's order.

Column: BNEO_NEO-2023-000161-mmc1.xlsx-Suppl_Table8_DGE_MSCs-geneName
Genes (98): ABCA8, ANGPTL4, ANP32A, ARPC1B, ATP5F1B, BST2, CALM3, CCDC102B, CD74, CES1, CFD, DCN, EFEMP1, EIF3B, EIF4A1, ENO1, EPDR1, FBLIM1, FBN1, FOXC2, GADD45GIP1, GAPDH, GTF3C6, HLA-B, HLA-DRB1, HLA-DRB5, HNRNPA1, HSD11B1, IER3, IFI27, IFI44L, IFI6, IFITM1, IGFBP5, ISG15, ITGBL1, ITM2B, JPT1, KCNJ8, KIT, LAP3, LAPTM4A, LDHA, LRP1, LY6E, MAFB, MAZ, MCL1, METTL9, MIF, MPHOSPH10, NDRG1, NPM1, OSMR, PDGFRA, PDK4, PHLDA1, PKN1, PLIN3, PLK3, PPDPF, PPP1CC, PPP1R14B, PSMB10, PSMD4, PSMD8, PSME2, RAB13, RARRES2, RPL12, RPL17, RPL18A, RPL36, RPL36A, RPL4, RPLP0, RPS17, RPS19, RPS2, RPS21, RPS4Y1, RPS9, SCARA5, SCPEP1, SFRP1, SLC20A1, SLC5A3, SLC7A10, SPHK1, TAGLN2, TDO2, TGFBI, TINAGL1, TPM4, TYMP, UROS, VASP, YBX1

Column: BNEO_NEO-2023-000161-mmc1.xlsx-Suppl_Table9_CrossTalkR-Ligand
Genes (386): A2M, ABCA1, ADAM10, ADAM15, ADAM17, ADAM23, ADAM28, ADAM9, ADCY7, ADCY9, ADGRE2, ADGRE5, ADIPOR1, ADM2, AFDN, AGRN, AIMP1, ALOX5, ANGPT1, ANGPT2, ANGPTL2, ANGPTL4, ANXA1, APOBR, APOD, APOE, APP, AREG, ARFGAP1, ASIP, B2M, BFSP2, BGN, BMP2, BMP3, BMP4, BMP5, BMP6, BMP8B, BTLA, C1QA, C1QB, CACNA1C, CADM1, CALCOCO2, CALM1, CALM2, CALM3, CALR, CAV1, CCL14, CCL15, CCL18, CCL2, CCL23, CCL28, CCL3, CCL3L1, CCL4, CCL4L2, CCL5, CCN1, CCN2, CCN6, CD14, CD151, CD1D, CD200R1, CD226, CD28, CD2BP2, CD40LG, CD48, CD53, CD5L, CD6, CD72, CD82, CD9, CD96, CDH1, CFH, CHAD, CLEC11A, CLEC2D, COL11A1, COL14A1, COL16A1, COL18A1, COL1A1, COL1A2, COL3A1, COL4A1, COL4A2, COL4A4, COL5A1, COL5A2, COL6A1, COL6A2, COL6A3, COL8A1, COL9A2, COL9A3, CR1, CSF1, CSF2RA, CSF2RB, CSF3R, CTHRC1, CTLA4, CX3CL1, CXCL12, CXCL16, CXCL2, CXCL3, CXCL8, CYP4F3, DCBLD2, DCUN1D1, DLK1, DLL1, DLL4, DUSP18, DYSF, EDIL3, EDN1, EFEMP1, EFEMP2, EFNA1, EFNA4, EFNB1, EFNB2, EPHA4, EPHB1, EPHB4, EPOR, EREG, ESAM, F13A1, F8, FARP2, FASLG, FAT4, FBLN1, FBN1, FCN2, FGF12, FGF7, FLT3LG, FN1, FST, FZR1, GABPB1, GAS6, GDF10, GDF11, GFRA1, GHRL, GNAI2, GNAS, GNB3, GP1BA, GPC1, GPC4, GRN, GSTP1, GYPE, GZMB, HBEGF, HDC, HLA-E, HLA-F, HMGB1, HMMR, HRAS, HSP90AA1, HSP90B1, HSPA1A, HSPG2, IBSP, ICAM1, ICAM2, ICAM3, ICAM4, ICAM5, ICOSLG, IDE, IFNG, IGF1, IGF2R, IGFBP4, IL13RA1, IL15, IL16, IL18, IL18BP, IL1B, IL1RN, IL2RB, IL2RG, IL31RA, IL33, IL34, IL3RA, IL4R, IL7, INHBA, INHBB, ITGA4, ITGA9, ITGAL, ITGAM, ITGAX, ITGB3BP, ITPK1, JAG1, JAG2, JAM3, KAT14, KCNA3, KCNN4, KITLG, KLRF1, LAMA4, LAMA5, LAMB1, LAMB2, LAMC1, LEPR, LGALS1, LGALS3BP, LGALS9, LIFR, LPAR2, LPL, LRP8, LRPAP1, LSR, LTA4H, LTBP1, LTBP3, LTF, LY86, LYZ, MDK, MELTF, MERTK, MFGE8, MFNG, MGRN1, MIF4GD, MMP2, MMP9, NAMPT, NCAM1, NECTIN3, NETO2, NFE2L2, NID1, NID2, NRG1, NT5E, NTNG2, NUCB2, OLFM2, ORM1, OSM, OSMR, PDAP1, PDGFA, PDGFB, PDGFC, PDGFD, PIGF, PIGK, PIP4K2A, PKM, PLAT, PLAU, PLD2, PLXNA2, PODXL, PROC, PROS1, PRSS23, PSAP, PSEN1, PTDSS1, PTGFR, PTGS2, PTH1R, PTMA, PTN, PTP4A3, PTPRA, PTPRB, PTPRC, PTPRZ1, PTRH2, RAPGEF3, RARRES2, RELN, RGMB, RHAG, RHBDL2, RNASE2, ROBO1, ROBO3, RPS19, RPSA, RSPO1, RTN4, S100A8, S100A9, SCT, SDC1, SDC2, SDC3, SDC4, SELE, SELL, SELP, SELPLG, SEMA3A, SEMA3C, SEMA3F, SEMA3G, SEMA4A, SEMA4C, SEMA4D, SEMA6A, SEMA6D, SEMA7A, SERPINA1, SERPINE1, SERPINE2, SERPING1, SFRP1, SGPP1, SIRPG, SLC16A4, SLC3A2, SLC48A1, SLIT2, SLIT3, SLPI, SORBS1, SORL1, SPINT1, SPN, SPON2, STAB2, TCTN1, TFPI, TGFB1, TGM2, THBS1, THBS2, THY1, TIGIT, TIMP1, TIMP2, TIMP3, TLR6, TNC, TNF, TNFRSF14, TNFSF10, TNFSF12, TNFSF13B, TNFSF14, TNFSF4, TNFSF9, TYROBP, UBA52, VASP, VCAM1, VCAN, VEGFA, VEGFB, VEGFC, VIM, VWF, WNT4, YARS1, ZP3

Column: BNEO_NEO-2023-000161-mmc1.xlsx-Suppl_Table9_CrossTalkR-Receptor
Genes (363): ACKR1, ACKR3, ACKR5, ACVR1, ACVR1B, ACVR2A, ACVR2B, ACVRL1, ADAM17, ADCY7, ADGRG1, ADGRL1, ADGRL4, ADIPOR1, ADIPOR2, ADRB2, AGTR1, ALCAM, ALOX5AP, AMFR, ANXA1, APOBR, AQP1, ARFGAP1, ASGR1, ASGR2, ASIP, ATRN, AXL, B2M, BAMBI, BCAM, BMPR1A, BMPR2, BST1, BTLA, C5AR1, CACHD1, CACNA1C, CADM1, CALCRL, CALM1, CALM2, CALM3, CATSPER1, CAV1, CCL4, CCR1, CCR10, CCR2, CCR5, CCRL2, CD109, CD14, CD160, CD180, CD200R1, CD24, CD244, CD247, CD34, CD36, CD3D, CD3G, CD4, CD40, CD44, CD46, CD47, CD55, CD58, CD5L, CD63, CD74, CD79A, CD86, CD93, CDH10, CELSR1, CHRM3, CLEC2B, CMKLR1, CNOT6, CNTN1, COL13A1, COL18A1, COL5A1, COL5A3, CR1, CSF1R, CSF2RA, CX3CR1, CXCL12, CXCL8, CXCR1, CXCR2, CXCR3, CXCR4, CXCR6, CYP4F3, DAG1, DCHS1, DDR2, DPP4, DUSP18, E2F7, EDNRA, EDNRB, EFNB2, EGFR, ENG, EPHA2, EPHA4, EPHB1, EPHB4, EPHB6, EPOR, ERAP1, ERBB2, ERG28, F11R, F2R, F2RL1, F2RL3, FARP2, FAS, FCGR1A, FGFR1, FGFR3, FLT1, FLT3, FLT4, FPR1, FPR2, FPR3, FZD2, FZD3, FZD4, FZD5, FZD6, FZD8, GNAI2, GNAS, GP1BA, GP9, GPAT3, GPC1, GPC2, GPIHBP1, HAVCR2, HBEGF, HFE, HLA-E, HLA-F, HRH2, HRH4, HSPG2, ICAM1, ICAM4, ICOS, IDE, IFNGR1, IFNGR2, IGF1R, IGF2R, IL10RA, IL15RA, IL16, IL17RC, IL18, IL18R1, IL1R1, IL1R2, IL1RAP, IL2RB, IL2RG, IL31RA, IL33R, IL4R, IL6R, IL6ST, IL7R, INSR, ITGA1, ITGA2, ITGA2B, ITGA4, ITGA5, ITGA6, ITGA8, ITGA9, ITGAE, ITGAL, ITGAM, ITGAV, ITGB1, ITGB2, ITGB4, ITGB5, ITGB7, ITGB8, JAM3, JMJD6, KCNJ15, KCNQ1, KCNQ5, KDR, KEL, KIT, KLRB1, KLRC1, KLRC2, KLRD1, KLRG1, LAMB2, LEPR, LGALS1, LGR4, LIFR, LILRB1, LILRB2, LIN7C, LRP1, LRP11, LRP4, LRP5, LRP6, LRP8, LRRC4, LRRC4C, LTBR, LY96, LYVE1, MDK, MERTK, MRC2, MYLK, NCAM1, NCSTN, NECTIN1, NECTIN2, NECTIN3, NEO1, NGFR, NOTCH1, NOTCH2, NOTCH3, NOTCH4, NPTN, NRG1, NRP1, NRP2, NRXN2, NT5E, NTRK1, OLR1, OSMR, P2RX7, PDE1A, PDE1C, PDGFRA, PDGFRB, PECAM1, PGRMC1, PIK3CG, PLAUR, PLSCR4, PLTP, PLXNA1, PLXNA3, PLXNA4, PLXNB2, PLXNC1, PLXND1, PODXL2, PRLR, PROCR, PTGER3, PTGIR, PTGS2, PTH1R, PTH2R, PTN, PTPRA, PTPRB, PTPRF, PTPRM, PTPRS, PTPRZ1, PVR, QDPR, RAMP1, RAMP2, RAMP3, RIMS2, RIPK1, ROBO1, ROBO2, ROBO4, S1PR1, S1PR3, S1PR4, S1PR5, SCARB1, SCARF1, SDC1, SDC2, SDC4, SELE, SELL, SELP, SELPLG, SEMA3A, SEMA4B, SEMA4C, SEMA4D, SEMA6A, SEMA6D, SIRPA, SLC3A2, SLC40A1, SLC45A3, SORL1, SORT1, ST14, STAB2, TBXA2R, TEK, TFR2, TFRC, TGFBR1, TGFBR3, THBD, TIE1, TLR1, TLR2, TLR4, TLR7, TMEM222, TMEM67, TNC, TNFRSF10A, TNFRSF10B, TNFRSF10C, TNFRSF10D, TNFRSF12A, TNFRSF13B, TNFRSF13C, TNFRSF14, TNFRSF17, TNFRSF19, TNFRSF1A, TNFRSF1B, TNFRSF21, TNFRSF25, TNFRSF4, TNFRSF9, TRAF2, TRAF3, UNC5B, VANGL1, VIPR1, ZP3
